Paper: PMC9025855
Gene lists read by software from the paper's tables and supplementary files (Rummagene). Names were converted to human gene symbols, whatever the organism studied; row order is not kept.

Column: biomolecules-12-00530.nxml--Protein
Caption: Aquaporin expression is not restricted to a single organ or tissue (**Table 1**)  Distribution of aquaporins in humans and the diseases associated with their dysfunction or absence. Modified from Verkman et al., 2014. [28]AQP0AQP1AQP2AQP3AQP4AQP5AQP6AQP7AQP8AQP9AQP10AQP11AQP12
Genes (13): AQP1, AQP10, AQP11, AQP12A, AQP2, AQP3, AQP4, AQP5, AQP6, AQP7, AQP8, AQP9, MIP
